Source: Rummagene, which extracts columns of genes from supplementary tables. Genes are given as human symbols even where the study used another organism, and not in the table's order.

Genes (921): AAAS AAR2 AARS1 AARSD1 ABCB10 ABCB7 ABCD3 ABCE1 ABCF1 ABCF2 ABI1 ACACA ACACB ACAT1 ACIN1 ACLY ACO2 ACOT7 ACOT9 ACSF3 ACTG1 ACTL6A ACTR2 ACTR3 ADAR ADD1 ADD3 ADNP ADRM1 ADSL ADSS2 AFG3L2 AGAP3 AGFG1 AGO2 AGPS AHCTF1 AHCY AHSA1 AIFM1 AIMP1 ALDH18A1 ALDH1B1 ALDH2 ALDH9A1 ALDOA ALG5 AP1M1 AP3S1 ARCN1 ARFGAP2 ARGLU1 ARHGEF2 ARID3B ARPC3 ARPC4 ASCC3 ASNS ATAD3B ATP1A1 ATP2A2 ATP2B1 ATP5F1B ATP5F1C ATP5PO ATP6V1A ATP6V1B2 ATXN2 ATXN2L AURKB BAZ1A BAZ1B BAZ2A BCAS2 BCR BICD2 BLVRA BMS1 BOLA2 BRCC3 BRIX1 BTF3L4 BUB3 C1QBP C1orf35 CAD CAMK2D CAPN1 CAPRIN1 CAPZA1 CAPZA2 CAPZB CARM1 CASP3 CBS CBX3 CBX5 CCAR1 CCAR2 CCDC6 CCNT1 CCT2 CCT3 CCT4 CCT5 CCT6A CCT7 CCT8 CDC27 CDC42BPA CDC5L CDC73 CDK1 CDK12 CDK2 CDK4 CDK5 CEP170 CFL1 CGN CHAF1B CHCHD3 CHD4 CHERP CKAP2 CKAP4 CKAP5 CLINT1 CLTC CLUH CNN3 CNP COIL COPA COPB1 COPB2 COPE CORO1B CORO1C COTL1 CPNE1 CPOX CPSF1 CPSF2 CPSF3 CPSF6 CPSF7 CPVL CRKL CS CSDE1 CSK CSNK2A2 CSTB CTBP2 CTPS1 CTTN CYFIP1 DARS1 DARS2 DBT DCAF13 DCAF7 DCP1A DCTN1 DDI2 DDOST DDX1 DDX17 DDX18 DDX20 DDX21 DDX27 DDX39A DDX39B DDX3X DDX41 DDX46 DDX47 DDX5 DDX50 DDX52 DDX54 DDX56 DDX6 DHFR DHRS7B DHX15 DHX30 DHX57 DHX9 DIS3 DKC1 DLAT DLD DLST DNAJA1 DNAJA2 DNAJA3 DNAJC11 DNAJC7 DNM1 DOCK7 DPH2 DPYSL2 DPYSL5 DRG1 DRG2 DSG2 DSP DUT DYNC1H1 ECHS1 EDC3 EDC4 EEF1B2 EEF1D EEF1G EEF2 EEFSEC EFTUD2 EHMT1 EIF2B3 EIF2S1 EIF2S2 EIF3A EIF3B EIF3D EIF3F EIF3G EIF3I EIF3L EIF4A1 EIF4A3 EIF4G1 EIF4G3 ELAC2 ELAVL1 ELP6 EMC1 EMD ENO1 EPB41 EPB41L2 EPB41L3 EPRS1 EPS15 EPS15L1 ESYT1 ESYT2 ETF1 ETFA ETFB EXOSC1 EXOSC2 EXOSC4 EXOSC6 EXOSC8 EXOSC9 FAF2 FAR1 FARSA FARSB FASN FAU FBL FERMT2 FHL1 FIP1L1 FLII FLNA FLNB FLNC FLOT1 FTSJ3 FUBP1 FUBP3 FUS FXR1 G3BP1 G3BP2 G6PD GANAB GAPDH GART GATAD2A GATAD2B GCN1 GDI2 GEMIN5 GET4 GFM1 GFPT1 GLS GLUD1 GMPS GNAI3 GNB1 GNL3 GRB2 GSR GTF2F1 GTF2I GTF3C1 GTF3C3 GTF3C5 GTPBP4 H1-4 H3C15 H4C1 HACD3 HADH HADHA HADHB HAX1 HCFC1 HDAC2 HDHD5 HDLBP HIGD1A HK1 HK2 HMGCS1 HNRNPA0 HNRNPA1 HNRNPA2B1 HNRNPA3 HNRNPAB HNRNPC HNRNPD HNRNPDL HNRNPF HNRNPH1 HNRNPH2 HNRNPH3 HNRNPK HNRNPL HNRNPM HNRNPR HNRNPU HPRT1 HSD17B10 HSD17B4 HSDL2 HSP90AA1 HSP90AB1 HSP90B1 HSPA14 HSPA5 HSPA6 HSPA8 HSPA9 HSPB1 HSPD1 HSPH1 HTRA2 HYOU1 IARS1 IARS2 IGF2BP1 IGF2BP2 IGF2BP3 ILF2 ILKAP IMMT IMP4 IMPDH2 INA INTS1 IQGAP1 IRAK1 IRS4 ISOC1 ISYNA1 JUP KARS1 KCTD12 KDM3B KHDRBS1 KHSRP KIF11 KIF2C KIF4A KIFC1 KMT2A KPNA1 KPNA2 KPNA4 KRT1 KRT18 KYAT3 LARP4 LARP7 LBR LDHA LDHB LIMA1 LMAN1 LMNA LMNB1 LMNB2 LONP1 LRPPRC LRRC40 LSM12 LTA4H LUC7L2 LUC7L3 LUZP1 MAGT1 MAP1B MAP3K7 MAP4 MAT2A MATR3 MCCC1 MCCC2 MCM2 MCM3 MCM3AP MCM4 MCM5 MCM6 MCM7 MCMBP MFAP1 MIF MKI67 MRI1 MRPL13 MRPL14 MRPL16 MRPL19 MRPL37 MRPL39 MRPL43 MRPL44 MRPL45 MRPS22 MSH2 MSH3 MSH6 MTA1 MTA2 MTAP MTCH2 MTHFD1 MTHFD1L MTMR9 MTPAP MTREX MYH10 MYH9 MYO1B NAA10 NACA NAMPT NAP1L1 NARS1 NASP NAT10 NCAPH NCLN NDRG1 NDRG3 NDUFA10 NDUFS1 NDUFS3 NEFL NEFM NEK9 NFS1 NIFK NKAP NKRF NMD3 NNT NOB1 NOL10 NOL6 NONO NOP2 NOP58 NPEPPS NPM1 NSA2 NT5DC1 NUDT16L1 NUDT21 NUFIP2 NUMA1 NUP107 NUP153 NUP155 NUP205 NUP214 NUP50 NUP54 NUP62 NUP88 NUP93 NUP98 NXF1 NYNRIN OBI1 OSGEP OTUB1 OTUD4 OXCT1 PABPC1 PABPC4 PAF1 PAICS PAK2 PARN PARP1 PBK PC PCBP1 PCCA PCCB PCF11 PCK2 PCMT1 PCNA PDCD11 PDE12 PDHA1 PDHB PDHX PDIA3 PDIA6 PELO PFAS PFDN1 PFKL PFKM PFKP PGAM5 PGD PGM2 PHB1 PHB2 PHF5A PHGDH PIGT PKM PLEC PLRG1 PMPCB PNN POLD1 POLDIP2 POLDIP3 POLR1C POLR2A POLR2B POLR2C POM121C PPA1 PPAN PPAT PPIA PPIL1 PPIL4 PPM1F PPP1CA PPP1CB PPP1R12A PPP2R2A PPP6C PRDX1 PRDX2 PRDX3 PRDX4 PRDX6 PREP PRKAR2A PRKDC PRMT3 PRMT5 PRPF19 PRPF3 PRPF4 PRPF40A PRPF8 PRPS1 PRPS2 PRRC2C PSIP1 PSMA3 PSMC1 PSMC2 PSMC3 PSMC4 PSMC5 PSMC6 PSMD14 PSMD2 PSMD3 PSMF1 PSPC1 PTBP1 PTPN13 PURA PUS1 PWP2 PYCR2 PYCR3 PYGL QNG1 RAB13 RAB14 RAB1A RAB1B RAB21 RAB2A RAB3D RAB3GAP1 RAB5A RAB5C RAB6A RAB8A RABL3 RACGAP1 RACK1 RAE1 RALY RAN RANBP2 RARS1 RBBP6 RBBP7 RBM14 RBM15 RBM17 RBM25 RBM28 RBM34 RBM39 RBMX RBMX2 RCC1 RCC1L RCC2 RCL1 RECQL RELA RHOT2 RIOX2 RNF2 RNH1 RNPEP RNPS1 RO60 RPA1 RPA2 RPF2 RPL10 RPL10A RPL11 RPL12 RPL13 RPL15 RPL18 RPL18A RPL22 RPL23 RPL24 RPL27A RPL28 RPL3 RPL31 RPL34 RPL35A RPL37A RPL4 RPL5 RPL6 RPL7 RPL7A RPL8 RPL9 RPN1 RPN2 RPP30 RPS11 RPS12 RPS14 RPS15A RPS16 RPS2 RPS20 RPS23 RPS24 RPS27 RPS3 RPS3A RPS4X RPS5 RPS6 RPS7 RPS8 RPSA RRP1B RRP8 RSL1D1 RTCA RTCB RUVBL1 RUVBL2 SACM1L SARS2 SART1 SART3 SBDS SCAMP3 SDHA SEC23A SEC23B SEC24C SEH1L SENP3 SERBP1 SERPINH1 SETD1A SF1 SF3B2 SF3B3 SF3B6 SFPQ SFXN1 SHMT2 SIN3A SLC16A1 SLC1A5 SLC25A10 SLC25A11 SLC25A12 SLC25A13 SLC25A22 SLC25A3 SLC25A5 SLC25A6 SLC27A4 SLC3A2 SLIRP SLK SMARCA1 SMARCA5 SMC1A SMC2 SMC3 SMC4 SMCHD1 SND1 SNIP1 SNRNP200 SNRNP70 SNRPA SNRPA1 SNRPD2 SNRPD3 SNRPE SNW1 SNX2 SNX27 SPCS3 SPTAN1 SPTBN1 SPTLC1 SQSTM1 SRM SRPRA SRRT SRSF1 SRSF10 SRSF3 SRSF6 SRSF7 SRSF9 SSR3 SSR4 SSRP1 STAG2 STAU1 STEEP1 STOML2 STRAP STT3A STUB1 SUCLA2 SUCLG1 SUGP2 SUGT1 SUPT16H SUPT3H SUPT5H SUPT7L SYNCRIP TAB1 TAF2 TAF4 TAF5 TAF5L TAF6 TAF6L TARDBP TARS1 TARS2 TASOR TBC1D15 TBC1D4 TBCE TBL2 TBL3 TCF20 TCP1 TECR TFG TFRC THRAP3 TIGAR TIMM44 TIMM50 TJP1 TJP2 TKT TLN1 TMED10 TMPO TNIK TOE1 TOP1 TOP2A TOP2B TOR1AIP1 TP53 TPD52L2 TPM3 TPR TPX2 TRA2A TRAP1 TRIM25 TRIM28 TRIP6 TRMT5 TTLL12 TUBA1C TUBA4A TUBB TUBB2A TUBB2B TUBB4B TUBB6 TUFM TWF1 TXN TXNDC5 TYMS U2AF1 U2AF2 U2SURP UBA1 UBAP2L UBE2M UBE2S UGDH UPF1 UQCRC1 UQCRC2 USP10 USP39 USP9X UTP18 UTP4 VARS1 VCP VDAC1 VDAC2 VDAC3 VIM VPS26A VPS45 WARS1 WDCP WDHD1 WDR1 WDR18 WDR3 WDR45 WDR46 WDR6 WDR75 WDR83 WRNIP1 XIAP XRCC5 XRCC6 XRN1 XRN2 YARS1 YTHDC1 YTHDC2 YTHDF2 YWHAE YWHAG YWHAZ ZC3H11A ZC3H14 ZC3HAV1 ZC3HAV1L ZFR ZMYM4 ZNF24 ZNF280C ZNF326 ZNF638 ZNF644 ZNF687
Column: mmc1.xlsx-Table2Quantified_in_all_samples-Gene_names
Caption: Tables S1–S5

Genes (104): AARSD1 ABCE1 ACTR2 ACTR3 ARID3B ARPC3 ARPC4 ATXN2 ATXN2L BAZ1B BICD2 BUB3 CCAR1 CCDC6 CCT5 CCT8 CDC5L CEP170 CORO1B CORO1C CPSF1 CPSF2 CPSF6 CPSF7 CSNK2A2 DDX1 DDX46 DDX6 DPYSL2 DPYSL5 DRG1 EEF1D EEF1G EIF3B EIF3G EIF4G3 ELP6 EXOSC9 FUBP1 G3BP1 G3BP2 GEMIN5 GMPS HDAC2 HSPA6 HSPA8 ILKAP INTS1 IRAK1 KPNA4 LARP4 MAP4 MTA1 MTMR9 NPM1 NYNRIN PAICS PARN PLRG1 PPIL1 PPP1CA PPP1R12A PPP2R2A PRKAR2A PRPF19 PRPF3 PRPF4 PRPF40A PSMC3 PSMC6 PSPC1 RAB3GAP1 RAB5A RAE1 RBBP7 RBM25 RNF2 RUVBL1 RUVBL2 SART3 SEC23B SETD1A SF3B6 SFPQ SMARCA1 SMCHD1 SNRNP70 SNRPA SNW1 SQSTM1 STRAP TAF6L THRAP3 TJP2 TNIK TRIM25 U2SURP USP10 UTP4 VCP WARS1 WDHD1 WDR75 XRN2
Column: mmc1.xlsx-Table3_Proximal_to_NSP1-Gene_names
Caption: Tables S1–S5

Genes (2170): AAAS AAK1 AAR2 AARS1 AARS2 AARSD1 AATF ABCB10 ABCB7 ABCC1 ABCC5 ABCD3 ABCE1 ABCF1 ABCF2 ABCF3 ABHD14B ABI1 ABL2 ABLIM1 ABRAXAS2 ACAA2 ACACA ACACB ACAD9 ACAT1 ACBD3 ACIN1 ACLY ACO1 ACO2 ACOT13 ACOT7 ACOT9 ACSF3 ACSL3 ACTG1 ACTL6A ACTN4 ACTR1A ACTR2 ACTR3 ACTR6 ADAR ADD1 ADD3 ADGRL2 ADNP ADRM1 ADSL ADSS2 AFDN AFG2A AFG3L2 AGAP3 AGFG1 AGL AGO1 AGO2 AGPS AGTPBP1 AGTRAP AHCTF1 AHCY AHNAK AHSA1 AIFM1 AIMP1 AIMP2 AK1 AK2 AK6 AKAP1 AKAP13 AKAP17A AKAP8L AKAP9 ALDH18A1 ALDH1B1 ALDH1L2 ALDH2 ALDH9A1 ALDOA ALG5 AMBRA1 AMOT AMPD2 ANAPC1 ANAPC10 ANK3 ANKFY1 ANKHD1 ANKRD17 ANKRD28 ANKRD50 ANKZF1 ANLN AP1B1 AP1M1 AP1S2 AP2M1 AP3B1 AP3D1 AP3M1 AP3S1 APOBEC3C APPL1 APRT AQR ARAP1 ARCN1 ARFGAP2 ARGLU1 ARHGAP21 ARHGAP35 ARHGAP5 ARHGDIA ARHGEF2 ARHGEF7 ARID1A ARID1B ARID2 ARID3B ARL1 ARL14EP ARL3 ARL8A ARL8B ARPC1A ARPC1B ARPC3 ARPC4 ARPC5L ASAP1 ASCC3 ASF1A ASNS ASS1 ASXL1 ATAD2 ATAD3A ATAD3B ATAD5 ATG13 ATG2A ATG2B ATG3 ATIC ATP1A1 ATP2A2 ATP2B1 ATP5F1A ATP5F1B ATP5F1C ATP5PO ATP6V0A1 ATP6V0D1 ATP6V1A ATP6V1B2 ATRX ATXN10 ATXN2 ATXN2L AURKB BAG2 BAG6 BAIAP2 BAZ1A BAZ1B BAZ2A BCAS2 BCAS3 BCLAF1 BCOR BCR BICD2 BID BLM BLOC1S2 BLTP3A BLVRA BMI1 BMS1 BOD1L1 BOLA2 BOP1 BORCS5 BPTF BRAP BRCA1 BRCC3 BRD1 BRD2 BRD4 BRIX1 BTAF1 BTF3 BTF3L4 BUB1B BUB3 BUD13 C1QBP C1orf35 C1orf52 C2CD5 C6orf120 CACTIN CACYBP CAD CALD1 CAMK2D CAMK2G CAMSAP1 CAMSAP2 CAMSAP3 CAND1 CANX CAP1 CAPN1 CAPRIN1 CAPZA1 CAPZA2 CAPZB CARD8 CARM1 CARS1 CASP3 CBLL1 CBS CBX1 CBX3 CBX5 CC2D1A CCAR1 CCAR2 CCDC102A CCDC43 CCDC6 CCNH CCNT1 CCT2 CCT3 CCT4 CCT5 CCT6A CCT7 CCT8 CD2AP CD2BP2 CDC123 CDC20 CDC27 CDC40 CDC42 CDC42BPA CDC5L CDC7 CDC73 CDCA2 CDH2 CDK1 CDK12 CDK13 CDK2 CDK4 CDK5 CDK6 CDK7 CDKN2A CDKN2AIP CDYL CEBPZ CENPC CENPV CEP131 CEP170 CEP85 CFAP20 CFDP1 CFL1 CFL2 CGN CHAF1A CHAF1B CHAMP1 CHCHD3 CHD1 CHD1L CHD2 CHD4 CHD7 CHD8 CHEK1 CHERP CHORDC1 CHTF18 CHUK CIT CKAP2 CKAP4 CKAP5 CKB CKMT1A CLASP1 CLINT1 CLIP1 CLMN CLP1 CLTC CLUH CMPK1 CMTR1 CNBP CNN2 CNN3 CNOT1 CNOT12 CNOT3 CNP COBLL1 COIL COPA COPB1 COPB2 COPE COPG1 COPS4 COPS5 COPS8 COPZ1 COQ6 CORO1B CORO1C CORO7 COTL1 COX5B COXFA4 CPEB4 CPNE1 CPOX CPSF1 CPSF2 CPSF3 CPSF4 CPSF6 CPSF7 CPT1A CPVL CRKL CRNKL1 CRYBG3 CS CSDE1 CSE1L CSK CSNK2A2 CSNK2B CSTB CSTF1 CSTF2 CSTF3 CTBP2 CTNND1 CTPS1 CTR9 CTTN CTTNBP2NL CUL1 CUL3 CUL4B CUL5 CUTC CUX1 CWC15 CWC27 CWF19L1 CWF19L2 CYFIP1 CYLD DACH1 DARS1 DARS2 DBN1 DBNL DBR1 DBT DCAF13 DCAF7 DCP1A DCP1B DCPS DCTN1 DCTN2 DCTN3 DCTN4 DDB1 DDI2 DDOST DDX1 DDX10 DDX17 DDX18 DDX20 DDX21 DDX23 DDX24 DDX27 DDX28 DDX39A DDX39B DDX3X DDX41 DDX42 DDX46 DDX47 DDX5 DDX50 DDX51 DDX52 DDX54 DDX55 DDX56 DDX6 DENND4C DEPDC1 DERL1 DGCR8 DHCR7 DHFR DHRS7B DHX15 DHX16 DHX29 DHX30 DHX33 DHX34 DHX36 DHX37 DHX38 DHX40 DHX57 DHX8 DHX9 DIAPH1 DIAPH2 DICER1 DIDO1 DIP2B DIS3 DKC1 DLAT DLD DLG1 DLGAP5 DLST DMAP1 DNA2 DNAAF10 DNAJA1 DNAJA2 DNAJA3 DNAJB1 DNAJB6 DNAJC10 DNAJC11 DNAJC13 DNAJC7 DNAJC9 DNM1 DNM1L DNM2 DNMBP DNMT1 DNMT3A DNTTIP2 DOCK11 DOCK7 DPCD DPH2 DPH5 DPM1 DPP9 DPYSL2 DPYSL5 DRG1 DRG2 DSG1 DSG2 DSP DSTN DTYMK DUT DYNC1H1 DYNC1LI1 DYNC2I2 DYNLL1 DYRK1A ECD ECHS1 ECPAS EDC3 EDC4 EEF1B2 EEF1D EEF1G EEF2 EEFSEC EFTUD2 EGLN1 EHBP1 EHD4 EHMT1 EHMT2 EIF2A EIF2AK2 EIF2AK4 EIF2B3 EIF2B5 EIF2S1 EIF2S2 EIF3A EIF3B EIF3D EIF3F EIF3G EIF3I EIF3L EIF4A1 EIF4A2 EIF4A3 EIF4B EIF4E EIF4E2 EIF4G1 EIF4G2 EIF4G3 EIF5B EIF6 ELAC2 ELAVL1 ELOA ELOB ELP1 ELP3 ELP4 ELP5 ELP6 EMC1 EMD EMG1 EML4 EMSY ENO1 EP300 EP400 EPB41 EPB41L2 EPB41L3 EPRS1 EPS15 EPS15L1 ERAL1 ERBIN ERC1 ERCC3 ERCC6L ERH ERLIN2 ERP44 ESF1 ESYT1 ESYT2 ETF1 ETFA ETFB EWSR1 EXOC4 EXOSC1 EXOSC10 EXOSC2 EXOSC3 EXOSC4 EXOSC5 EXOSC6 EXOSC7 EXOSC8 EXOSC9 EZH2 EZR FAF2 FAM120A FAM50A FAM91A1 FANCI FAR1 FARSA FARSB FASN FAU FBL FBRS FBXO11 FBXO7 FCF1 FCHO2 FERMT2 FH FHL1 FHOD1 FIP1L1 FKBP15 FKBP4 FLII FLNA FLNB FLNC FLOT1 FNBP4 FNDC3A FOXK1 FOXK2 FOXRED1 FRA10AC1 FRG1 FTSJ1 FTSJ3 FUBP1 FUBP3 FUS FXR1 FXR2 G3BP1 G3BP2 G6PD GAK GANAB GAPDH GAPVD1 GAR1 GART GATAD2A GATAD2B GBE1 GCFC2 GCN1 GDI2 GEMIN5 GET4 GFM1 GFM2 GFPT1 GIGYF1 GIGYF2 GINS2 GINS3 GINS4 GIT1 GLO1 GLS GLUD1 GLUL GLYR1 GMPS GNAI3 GNAS GNB1 GNL2 GNL3 GNS GOLGA5 GOPC GPATCH8 GPHN GPKOW GPX4 GRB2 GRHPR GRK2 GRK6 GRWD1 GSE1 GSK3B GSR GSTP1 GTF2F1 GTF2F2 GTF2I GTF3C1 GTF3C2 GTF3C3 GTF3C4 GTF3C5 GTPBP1 GTPBP4 GTSE1 GYS1 H1-0 H1-4 H3C15 H4C1 HACD3 HADH HADHA HADHB HAT1 HAX1 HBS1L HCFC1 HDAC2 HDHD5 HDLBP HEATR1 HEATR3 HEATR5B HECTD1 HELLS HELZ HERC2 HIGD1A HINT1 HK1 HK2 HLTF HM13 HMGCS1 HNRNPA0 HNRNPA1 HNRNPA2B1 HNRNPA3 HNRNPAB HNRNPC HNRNPD HNRNPDL HNRNPF HNRNPH1 HNRNPH2 HNRNPH3 HNRNPK HNRNPL HNRNPM HNRNPR HNRNPU HNRNPUL1 HPRT1 HSD17B10 HSD17B4 HSDL1 HSDL2 HSP90AA1 HSP90AB1 HSP90B1 HSPA14 HSPA2 HSPA4 HSPA4L HSPA5 HSPA6 HSPA8 HSPA9 HSPB1 HSPD1 HSPE1 HSPH1 HTATSF1 HTRA2 HUWE1 HYOU1 IARS1 IARS2 IBTK ICMT IDE IDH3A IDI1 IFT172 IFT22 IFT27 IFT56 IFT81 IGF2BP1 IGF2BP2 IGF2BP3 IGF2R IGHMBP2 IK ILF2 ILF3 ILKAP IMMT IMP4 IMPA1 IMPDH2 INA INO80 INPP5F INPPL1 INTS1 INTS14 INTS3 INTS7 INTS9 IPO4 IPO5 IQGAP1 IQSEC1 IRAK1 IRF2BP2 IRF2BPL IRS4 ISOC1 ISOC2 IST1 ISYNA1 ITGA2 ITPRID2 ITSN1 ITSN2 JPH1 JUP KANK1 KARS1 KAT5 KAT7 KBTBD6 KCTD12 KCTD15 KCTD3 KCTD5 KCTD6 KDM1A KDM1B KDM2A KDM2B KDM3B KEAP1 KHDRBS1 KHSRP KIAA0319L KIAA1671 KIDINS220 KIF11 KIF13A KIF13B KIF14 KIF1A KIF1B KIF1C KIF21A KIF22 KIF23 KIF2A KIF2C KIF4A KIF5B KIF7 KIFC1 KLC1 KLC2 KLC4 KMT2A KNTC1 KPNA1 KPNA2 KPNA4 KPNA6 KPNB1 KRI1 KRT1 KRT18 KYAT3 L3HYPDH LARP1 LARP4 LARP4B LARP7 LARS1 LARS2 LAS1L LASP1 LBR LCLAT1 LCMT2 LDB1 LDHA LDHB LENG8 LEO1 LIG1 LIG3 LIMA1 LIMD1 LIN7C LMAN1 LMNA LMNB1 LMNB2 LMO7 LNPEP LONP1 LRBA LRPPRC LRRC40 LRRC47 LRRC59 LRRFIP1 LRWD1 LSM12 LSM14B LSM2 LSM3 LTA4H LTV1 LUC7L2 LUC7L3 LUZP1 LYAR LYPLAL1 LZTS2 MACO1 MACROH2A1 MAD2L1 MADD MAGED1 MAGED2 MAGI1 MAGI3 MAGT1 MAOA MAP1B MAP1S MAP3K4 MAP3K7 MAP4 MAP4K3 MAP4K4 MAP4K5 MAP7D2 MAP7D3 MAPK1 MAPRE1 MAPRE2 MAT2A MAT2B MATR3 MBD2 MBD3 MCCC1 MCCC2 MCM2 MCM3 MCM3AP MCM4 MCM5 MCM6 MCM7 MCMBP MCRIP1 MCRIP2 MDC1 MDN1 MED1 MED11 MED14 MED20 MED30 MEPCE MFAP1 MGA MGAT1 MIA3 MIB1 MICAL3 MIF MKI67 MKLN1 MKRN2 MLEC MNAT1 MOB4 MOCS2 MORC2 MORC3 MPG MPHOSPH8 MPP1 MPRIP MRE11 MRI1 MRM2 MRPL13 MRPL14 MRPL16 MRPL18 MRPL19 MRPL20 MRPL21 MRPL27 MRPL37 MRPL39 MRPL43 MRPL44 MRPL45 MRPL53 MRPL58 MRPS11 MRPS22 MRPS28 MRPS34 MSH2 MSH3 MSH6 MT-CO2 MTA1 MTA2 MTAP MTCH2 MTDH MTF2 MTFP1 MTHFD1 MTHFD1L MTMR3 MTMR6 MTMR9 MTPAP MTR MTREX MYBBP1A MYH10 MYH14 MYH9 MYL6 MYO18A MYO1B MYO1C MYO1E MYO6 NAA10 NAA15 NAA40 NAA50 NACA NADK NAE1 NAMPT NANS NAP1L1 NAP1L4 NARS1 NASP NAT10 NAV1 NBN NCAPD2 NCAPG NCAPH NCKAP1 NCLN NCOA5 NCOR1 NCOR2 NDC1 NDE1 NDRG1 NDRG3 NDUFA10 NDUFA5 NDUFAF3 NDUFB10 NDUFS1 NDUFS3 NDUFS6 NDUFS7 NDUFS8 NEDD1 NEDD8 NEFL NEFM NEK9 NELFA NEMF NEURL4 NFATC2IP NFKB1 NFKB2 NFS1 NFX1 NFXL1 NHP2 NHSL1 NIFK NIPBL NIPSNAP1 NISCH NIT1 NKAP NKRF NKTR NMD3 NME7 NMNAT1 NMT1 NNT NOB1 NOC3L NOL10 NOL11 NOL6 NOL8 NOL9 NOLC1 NONO NOP14 NOP2 NOP56 NOP58 NOS1AP NPC1 NPEPPS NPLOC4 NPM1 NPM3 NR2C2 NRAS NRBP1 NSA2 NSD1 NSD2 NSD3 NSDHL NSF NSFL1C NSUN2 NT5C2 NT5DC1 NT5DC2 NTMT1 NTPCR NUBP2 NUCLEOLIN NUDC NUDCD2 NUDT16L1 NUDT19 NUDT21 NUDT5 NUFIP2 NUMA1 NUP107 NUP133 NUP153 NUP155 NUP160 NUP188 NUP205 NUP210 NUP214 NUP35 NUP43 NUP50 NUP54 NUP62 NUP88 NUP93 NUP98 NVL NXF1 NYNRIN OBI1 OBSL1 OCRL OGA OGT ORC1 OSBPL11 OSBPL3 OSBPL8 OSBPL9 OSGEP OTUB1 OTUD4 OXCT1 PABPC1 PABPC4 PACS1 PAF1 PAFAH1B3 PAICS PAK2 PALLD PALM2AKAP2 PAN2 PANK4 PAPOLA PAPSS1 PARD3 PARD6B PARN PARP1 PAXBP1 PAXIP1 PBDC1 PBK PBRM1 PC PCBP1 PCBP2 PCCA PCCB PCF11 PCK2 PCMT1 PCNA PCNP PCYT1A PDCD11 PDCD6IP PDE12 PDF PDHA1 PDHB PDHX PDIA3 PDIA4 PDIA6 PDLIM1 PDLIM5 PDLIM7 PDS5A PDZD11 PDZD8 PELO PES1 PEX1 PFAS PFDN1 PFDN2 PFDN4 PFDN5 PFDN6 PFKL PFKM PFKP PFN1 PFN2 PGAM1 PGAM5 PGD PGM2 PGRMC1 PHACTR4 PHAX PHB1 PHB2 PHF14 PHF2 PHF3 PHF5A PHF6 PHF8 PHGDH PHIP PIAS2 PICALM PIGT PIH1D1 PIK3C2A PIK3R4 PIKFYVE PIN1 PIP4K2C PKM PKN1 PKN2 PKP2 PKP4 PLCG1 PLCG2 PLEC PLEKHA5 PLK1 PLOD1 PLRG1 PLS3 PML PMPCB PMVK PNKP PNN PNPLA6 PNPO POGZ POLA1 POLA2 POLD1 POLD2 POLDIP2 POLDIP3 POLE POLG POLR1A POLR1B POLR1C POLR1E POLR1G POLR2A POLR2B POLR2C POLR2E POLR2H POLR2I POLR3A POLRMT POM121 POM121C POP1 PPA1 PPAN PPAT PPFIA1 PPHLN1 PPIA PPIB PPIE PPIH PPIL1 PPIL2 PPIL3 PPIL4 PPM1F PPM1G PPME1 PPP1CA PPP1CB PPP1CC PPP1R10 PPP1R12A PPP1R8 PPP1R9A PPP1R9B PPP2R2A PPP4C PPP4R3A PPP6C PPP6R2 PRDM2 PRDX1 PRDX2 PRDX3 PRDX4 PRDX6 PREP PRKAA1 PRKAA2 PRKAG1 PRKAR2A PRKCI PRKDC PRMT1 PRMT3 PRMT5 PROX1 PRP4K PRPF19 PRPF3 PRPF38A PRPF4 PRPF40A PRPF6 PRPF8 PRPS1 PRPS2 PRPSAP1 PRPSAP2 PRR14L PRRC2A PRRC2B PRRC2C PRTFDC1 PSAT1 PSIP1 PSMA1 PSMA2 PSMA3 PSMA4 PSMA5 PSMA6 PSMA7 PSMB2 PSMB3 PSMB4 PSMB5 PSMB6 PSMB7 PSMC1 PSMC2 PSMC3 PSMC4 PSMC5 PSMC6 PSMD1 PSMD14 PSMD2 PSMD3 PSMD4 PSMD7 PSME3 PSME3IP1 PSMF1 PSMG1 PSMG3 PSPC1 PTBP1 PTPN11 PTPN13 PTPN14 PTPN2 PTPN23 PUF60 PUM1 PURA PUS1 PUS7 PWP2 PYCR2 PYCR3 PYGB PYGL QNG1 QSER1 RAB10 RAB11FIP1 RAB11FIP5 RAB12 RAB13 RAB14 RAB18 RAB1A RAB1B RAB21 RAB28 RAB29 RAB2A RAB2B RAB35 RAB39A RAB3D RAB3GAP1 RAB3GAP2 RAB5A RAB5B RAB5C RAB6A RAB6B RAB7A RAB8A RAB9A RABEP1 RABGAP1L RABIF RABL3 RABL6 RACGAP1 RACK1 RAD21 RAD50 RAD54L2 RADX RAE1 RAI1 RAI14 RALBP1 RALGAPB RALY RAN RANBP1 RANBP2 RANBP3 RANBP9 RANGAP1 RAP2B RAPGEF6 RARS1 RASAL2 RAVER1 RBBP4 RBBP6 RBBP7 RBM10 RBM12 RBM12B RBM14 RBM15 RBM15B RBM17 RBM25 RBM26 RBM27 RBM28 RBM33 RBM34 RBM39 RBM6 RBM7 RBM8A RBMX RBMX2 RBX1 RC3H2 RCC1 RCC1L RCC2 RCL1 RECQL REL RELA RELCH REPS1 RFC1 RFX1 RGPD3 RGPD8 RHEB RHOA RHOG RHOT1 RHOT2 RIC8A RICTOR RIF1 RIOK1 RIOX2 RLF RMI2 RNASEH2C RNF2 RNF20 RNF220 RNF40 RNF5 RNH1 RNPEP RNPS1 RO60 ROCK1 ROCK2 RPA1 RPA2 RPA3 RPAP1 RPAP3 RPF2 RPL10 RPL10A RPL11 RPL12 RPL13 RPL13A RPL14 RPL15 RPL17 RPL18 RPL18A RPL19 RPL21 RPL22 RPL23 RPL23A RPL24 RPL27 RPL27A RPL28 RPL3 RPL30 RPL31 RPL34 RPL35A RPL36A RPL37A RPL38 RPL4 RPL5 RPL6 RPL7 RPL7A RPL8 RPL9 RPN1 RPN2 RPP25L RPP30 RPRD2 RPS10 RPS11 RPS12 RPS13 RPS14 RPS15A RPS16 RPS17 RPS18 RPS2 RPS20 RPS21 RPS23 RPS24 RPS27 RPS28 RPS3 RPS3A RPS4X RPS5 RPS6 RPS6KA3 RPS7 RPS8 RPS9 RPSA RPTOR RRAS2 RRBP1 RRM1 RRM2 RRP12 RRP1B RRP7A RRP8 RRP9 RRS1 RSBN1 RSBN1L RSF1 RSL1D1 RTCA RTCB RTRAF RUVBL1 RUVBL2 RWDD4 SACK1D SACK1H SACM1L SAE1 SAFB SAFB2 SALL2 SAP18 SARS2 SART1 SART3 SASS6 SATB1 SBDS SBF1 SBNO1 SCAF1 SCAF11 SCAF4 SCAF8 SCAMP3 SCFD1 SCO2 SCRIB SCYL1 SDHA SDHB SEC13 SEC16A SEC22B SEC23A SEC23B SEC23IP SEC24A SEC24B SEC24C SEC31A SEC61B SEH1L SENP3 SENP6 SERBP1 SERPINH1 SETD1A SETD2 SETDB1 SF1 SF3A1 SF3A3 SF3B1 SF3B2 SF3B3 SF3B4 SF3B6 SFPQ SFSWAP SFXN1 SGF29 SGO2 SGTA SH3D19 SH3GL1 SH3PXD2A SH3PXD2B SHMT2 SHTN1 SIN3A SIPA1 SIPA1L3 SKA1 SKIC2 SLC12A6 SLC16A1 SLC1A5 SLC25A1 SLC25A10 SLC25A11 SLC25A12 SLC25A13 SLC25A15 SLC25A20 SLC25A22 SLC25A3 SLC25A5 SLC25A6 SLC27A4 SLC35E1 SLC3A2 SLC4A1AP SLC4A2 SLC4A7 SLC7A5 SLIRP SLITRK5 SLK SLTM SMARCA1 SMARCA4 SMARCA5 SMARCAD1 SMARCC1 SMARCC2 SMC1A SMC2 SMC3 SMC4 SMC5 SMC6 SMCHD1 SMG6 SMG9 SMPD4 SNAP23 SNAP29 SNAPIN SND1 SNIP1 SNRNP200 SNRNP40 SNRNP70 SNRPA SNRPA1 SNRPD1 SNRPD2 SNRPD3 SNRPE SNRPF SNTB2 SNU13 SNW1 SNX1 SNX17 SNX18 SNX2 SNX27 SNX3 SNX5 SNX9 SON SORD SPAG9 SPCS2 SPCS3 SPDL1 SPECC1L SPEN SPR SPTAN1 SPTBN1 SPTBN2 SPTLC1 SPTY2D1 SQSTM1 SRBD1 SRCAP SREK1 SRM SRPK1 SRPK2 SRPRA SRPRB SRRM2 SRRT SRSF1 SRSF10 SRSF11 SRSF3 SRSF4 SRSF6 SRSF7 SRSF9 SSB SSBP1 SSR3 SSR4 SSRP1 STAG2 STAT1 STAU1 STEEP1 STIM1 STIP1 STK26 STK38 STK38L STMN1 STOML2 STRAP STRN STRN3 STRN4 STT3A STUB1 STXBP1 STXBP5 SUCLA2 SUCLG1 SUCLG2 SUGP2 SUGT1 SUPT16H SUPT3H SUPT4H1 SUPT5H SUPT6H SUPT7L SUZ12 SVIL SYAP1 SYNCRIP SYNJ1 SYNJ2 TAB1 TAB2 TADA1 TAF12 TAF15 TAF2 TAF3 TAF4 TAF5 TAF5L TAF6 TAF6L TAF9 TAGLN2 TALDO1 TAMM41 TANC1 TANC2 TANGO6 TAOK2 TARDBP TARS1 TARS2 TASOR TASOR2 TBC1D15 TBC1D4 TBC1D9B TBCB TBCE TBK1 TBL1XR1 TBL2 TBL3 TBPL1 TCAF1 TCERG1 TCF20 TCOF1 TCP1 TDRD3 TECR TENT4B TES TFAM TFCP2 TFG TFIP11 TFRC TGS1 THEM6 THOC2 THOC6 THRAP3 TIGAR TIMM44 TIMM50 TIPRL TJAP1 TJP1 TJP2 TKT TLE3 TLK2 TLN1 TMCO1 TMED10 TMEM102 TMEM11 TMEM33 TMF1 TMPO TNIK TNRC6A TNRC6B TOE1 TOLLIP TOMM22 TOMM40 TOP1 TOP2A TOP2B TOP3A TOP3B TOPBP1 TOR1AIP1 TOX4 TP53 TP53BP1 TP53BP2 TPD52L2 TPM3 TPP2 TPR TPT1 TPX2 TRA2A TRA2B TRAP1 TRAPPC10 TRAPPC11 TRAPPC3 TRAPPC4 TRIM25 TRIM28 TRIM33 TRIP12 TRIP4 TRIP6 TRMT1 TRMT10C TRMT112 TRMT1L TRMT5 TRMT61A TRPS1 TSC1 TSFM TSN TSNAX TTC28 TTF2 TTLL12 TUBA1B TUBA1C TUBA4A TUBB TUBB2A TUBB2B TUBB3 TUBB4A TUBB4B TUBB6 TUBGCP3 TUFM TUT4 TUT7 TWF1 TWF2 TXLNA TXLNG TXN TXNDC5 TXNL1 TXNRD1 TYMS U2AF1 U2AF2 U2SURP UBA1 UBA2 UBA3 UBA5 UBA6 UBAC2 UBAP2 UBAP2L UBE2D3 UBE2M UBE2O UBE2S UBE3A UBE3C UBIAD1 UBLCP1 UBN2 UBR2 UBR4 UBR5 UBTF UBXN1 UBXN4 UCHL3 UGDH UGGT1 UNC45A UPF1 UPF2 UPF3B UQCRC1 UQCRC2 URB2 URI1 USO1 USP10 USP11 USP14 USP15 USP19 USP24 USP36 USP39 USP42 USP47 USP5 USP7 USP8 USP9X UTP14A UTP18 UTP4 UXT VAMP7 VAPB VARS1 VBP1 VCL VCP VCPIP1 VDAC1 VDAC2 VDAC3 VGLL4 VIM VIRMA VPS13A VPS13C VPS16 VPS26A VPS29 VPS33B VPS45 VPS51 VPS52 VWA8 WAPL WARS1 WASL WDCP WDHD1 WDR1 WDR11 WDR18 WDR26 WDR3 WDR33 WDR36 WDR43 WDR44 WDR45 WDR45B WDR46 WDR6 WDR62 WDR70 WDR75 WDR76 WDR77 WDR81 WDR82 WDR83 WDR91 WIZ WNK1 WNK3 WRN WRNIP1 XAB2 XIAP XPC XPO1 XPO5 XPOT XRCC1 XRCC5 XRCC6 XRN1 XRN2 YARS1 YEATS2 YLPM1 YOD1 YTHDC1 YTHDC2 YTHDF1 YTHDF2 YWHAB YWHAE YWHAG YWHAQ YWHAZ YY1 ZBTB10 ZBTB21 ZBTB33 ZC3H11A ZC3H13 ZC3H14 ZC3H15 ZC3H18 ZC3H4 ZC3HAV1 ZC3HAV1L ZCCHC3 ZCCHC8 ZFC3H1 ZFR ZFYVE16 ZMYM2 ZMYM3 ZMYM4 ZMYND8 ZNF106 ZNF22 ZNF24 ZNF277 ZNF280C ZNF281 ZNF316 ZNF318 ZNF326 ZNF592 ZNF598 ZNF638 ZNF644 ZNF687 ZNF768 ZPR1 ZZZ3
Column: mmc1.xlsx-Table_4_CoV2_vs_CoV-Gene_names
Caption: Tables S1–S5

Genes (664): AAK1 AARSD1 ACTN4 ACTR2 ACTR3 ADNP AFG2A AGO1 AGO2 AGTPBP1 AK6 AKAP1 AKAP9 AMOT ANKRD28 ANKRD50 ANLN ARHGAP35 ARHGEF7 ARID2 ARID3B ARL1 ARL8B ARPC1A ARPC1B ARPC3 ARPC4 ARPC5L ASAP1 ASS1 ATAD5 ATG2A ATG2B ATG3 ATRX ATXN2 ATXN2L BAIAP2 BAZ1B BCAS2 BCLAF1 BICD2 BLOC1S2 BLTP3A BLVRA BOD1L1 BOP1 BORCS5 BRAP BTF3 BUB3 BUD13 C1QBP CACTIN CACYBP CALD1 CAMK2G CAMSAP1 CAMSAP2 CANX CAP1 CBX1 CC2D1A CCAR1 CCDC102A CCDC6 CCNH CCT5 CCT8 CD2AP CD2BP2 CDC42 CDC5L CDC7 CDK2 CDK7 CDKN2A CDYL CENPC CEP131 CEP85 CFAP20 CFDP1 CHAF1A CHAMP1 CHD1 CHD1L CHD4 CHD8 CHORDC1 CKAP4 CKAP5 CKMT1A CLASP1 CLIP1 CLMN CLP1 CMPK1 CMTR1 CNOT12 COBLL1 COPS4 COPS5 COPZ1 CORO1B CORO1C COXFA4 CPSF1 CPSF2 CPSF4 CPSF7 CPT1A CRNKL1 CRYBG3 CSDE1 CSNK2A2 CSNK2B CSTF1 CTR9 CUL3 CUTC CWC27 CWF19L1 DBNL DBR1 DCAF7 DCP1B DCTN4 DDB1 DDX1 DDX10 DDX24 DDX28 DDX42 DDX46 DDX55 DERL1 DGCR8 DHX16 DHX29 DHX33 DHX34 DHX36 DHX40 DIP2B DLG1 DMAP1 DNAAF10 DNAJB1 DNMBP DNMT1 DNTTIP2 DPP9 DPYSL2 DPYSL5 DRG1 DYNC1LI1 DYRK1A EEF1D EEF1G EHBP1 EHMT2 EIF3B EIF3G EIF3I EIF4B EIF4G1 EIF4G2 EIF4G3 EIF5B ELOA ELP1 ELP5 ELP6 EMG1 EML4 EMSY EPB41L3 EPS15L1 ERBIN ERC1 ERH ERP44 ESF1 ESYT1 EXOSC10 EXOSC3 EXOSC7 EZR FAM50A FAM91A1 FBXO11 FCHO2 FHOD1 FKBP15 FNBP4 FRG1 FUBP1 G3BP1 G3BP2 GAK GAPVD1 GATAD2B GCFC2 GEMIN5 GFM2 GIGYF2 GINS2 GINS3 GIT1 GLO1 GLYR1 GMPS GOLGA5 GOPC GPHN GPKOW GPX4 GRWD1 GTF2F1 GTF2F2 GTF3C2 HAT1 HDAC2 HDLBP HEATR5B HINT1 HNRNPDL HSPA2 HSPA4 HSPA8 HSPE1 HTATSF1 IBTK ICMT IDE IFT22 IFT81 IGF2R IK ILKAP IMPA1 INO80 INPP5F INTS1 INTS14 INTS9 IQSEC1 IRAK1 ISOC2 IST1 ITPRID2 ITSN1 ITSN2 JPH1 KAT7 KCTD3 KCTD6 KDM1A KDM1B KIAA0319L KIF13A KIF1B KIF21A KLC2 KLC4 KMT2A KPNA4 KPNA6 KRI1 L3HYPDH LARP1 LARP4 LARS1 LAS1L LASP1 LEO1 LMO7 LRRFIP1 LRWD1 LSM2 LZTS2 MAD2L1 MAGI1 MAGI3 MAP4 MAP4K3 MAP7D3 MAPRE1 MATR3 MBD2 MBD3 MCRIP1 MCRIP2 MDC1 MED1 MED20 MED30 MEPCE MGAT1 MIB1 MICAL3 MNAT1 MOB4 MRE11 MRM2 MRPL20 MRPL21 MSH6 MT-CO2 MTA1 MTCH2 MTMR6 MTMR9 MTREX NACA NADK NANS NAP1L4 NAV1 NDC1 NDE1 NEDD1 NEDD8 NELFA NEMF NFKB1 NHSL1 NKTR NOL11 NOL6 NOL9 NOP14 NOS1AP NPLOC4 NPM1 NPM3 NRBP1 NSFL1C NT5C2 NUCLEOLIN NUDC NUDT21 NUDT5 NUP50 NYNRIN OCRL ORC1 OSBPL11 OSBPL9 OTUB1 PAICS PAK2 PALLD PALM2AKAP2 PAN2 PAPOLA PAPSS1 PARD3 PARN PCYT1A PDLIM1 PDZD11 PDZD8 PFDN2 PFDN4 PFN2 PGAM1 PHAX PHF14 PHF2 PHF3 PHF6 PHIP PIH1D1 PIP4K2C PLEKHA5 PLK1 PLRG1 PNKP POGZ POLA1 POLA2 POLR2E POLR2H PPIH PPIL1 PPIL3 PPM1G PPP1CA PPP1CB PPP1CC PPP1R10 PPP1R12A PPP1R8 PPP1R9A PPP1R9B PPP4C PPP4R3A PPP6R2 PRDX6 PRKAA1 PRKAA2 PRKAG1 PRKAR2A PRMT1 PRP4K PRPF19 PRPF3 PRPF38A PRPF40A PRPSAP2 PRRC2A PSMA2 PSMA6 PSMB3 PSMB5 PSMC6 PSMD7 PSMG3 PSPC1 PTPN11 PTPN2 PUM1 PUS7 PYGB RAB10 RAB11FIP1 RAB11FIP5 RAB18 RAB1A RAB39A RAB3GAP1 RAB3GAP2 RAB5B RABL6 RADX RAE1 RALBP1 RANBP9 RAP2B RASAL2 RBBP6 RBBP7 RBM10 RBM12 RBM15B RBM25 RBM27 RBM8A REL REPS1 RFX1 RHEB RHOA RHOG RHOT1 RIC8A RICTOR RLF RNASEH2C RNF2 RNPS1 RPA2 RPA3 RPAP3 RPF2 RPL10A RPL13A RPL17 RPL19 RPL21 RPL23A RPL27 RPL30 RPL36A RPL38 RPL9 RPP25L RPS16 RPS17 RPS23 RPS7 RPS9 RRAS2 RRM2 RRP1B RRP7A RSBN1 RTRAF RUVBL1 RUVBL2 SACK1D SACK1H SALL2 SAP18 SART1 SART3 SASS6 SATB1 SCAF1 SCO2 SEC13 SEC22B SEC23B SEC31A SEC61B SERBP1 SETD1A SETDB1 SF3A1 SF3A3 SF3B1 SF3B4 SF3B6 SFPQ SFSWAP SGF29 SGO2 SH3PXD2A SHTN1 SLC25A1 SLC4A1AP SLC7A5 SLITRK5 SLK SMARCA1 SMARCAD1 SMC4 SMCHD1 SNAPIN SNRNP40 SNRNP70 SNRPA SNRPA1 SNRPD1 SNRPF SNTB2 SNU13 SNW1 SNX18 SNX3 SNX5 SNX9 SORD SPAG9 SPECC1L SPEN SPTBN1 SREK1 SRPRA SRSF11 SSB SSR4 SSRP1 STAG2 STIM1 STK38 STMN1 STRAP STRN STRN4 STXBP1 STXBP5 SUPT3H SUPT6H SUZ12 SYNJ2 TADA1 TAF3 TAF6L TAF9 TALDO1 TBPL1 TCERG1 TDRD3 TFCP2 TFIP11 THEM6 THOC2 THRAP3 TIMM50 TIPRL TJAP1 TJP2 TLK2 TLN1 TMEM11 TMEM33 TMF1 TMPO TNIK TOLLIP TOMM40 TOP3B TOPBP1 TP53BP2 TPD52L2 TPP2 TRAPPC10 TRIM28 TRIM33 TRIP4 TRMT10C TRMT112 TRMT61A TSN TSNAX TUBB3 TUT4 TWF2 TXLNA TXLNG TXNDC5 TXNRD1 U2SURP UBE2O UBIAD1 UBLCP1 UBN2 UBR5 UBTF UBXN4 UPF3B URI1 USP10 USP11 USP15 USP47 USP7 UTP4 UXT VBP1 VCP VCPIP1 VPS33B VPS45 VPS51 WARS1 WASL WDHD1 WDR26 WDR33 WDR44 WDR45B WDR70 WDR75 WDR77 WDR82 WDR83 WDR91 XAB2 XRCC1 XRN1 YOD1 YTHDC1 ZBTB21 ZC3H13 ZC3H18 ZC3H4 ZCCHC8 ZFYVE16 ZMYM2 ZPR1
Column: mmc1.xlsx-Table_5_Quantified_in_all_NSP1-Gene_names
Caption: Tables S1–S5

Paper: PMC8580555
